Source: Rummagene, which extracts columns of genes from supplementary tables. Genes are given as human symbols even where the study used another organism, and not in the table's order.

Genes (104): ABCF3 ABLIM1 AGMO AK4 AMPD2 APC2 ATP1A1 ATP8B4 BASP1 BHMT BOD1L1 C9orf50 CAPN10 CDC42BPG CDC5L CDCA8 CDK5RAP2 CP CRACR2A CROCC CWC27 DHX36 DNAJC2 DNMT1 EMILIN1 ENDOU ERG EVC F13B FBXO11 FOXF2 GALNT12 GDAP1L1 GGT5 GPAT4 GRIP1 H1-3 HCRTR1 HELZ HELZ2 HMGCR HNRNPL HOXA1 HR IARS1 IL12RB2 IRAK2 ITGA3 ITSN2 KTI12 LAMC3 LEO1 LTBP1 MAP1A MCM6 MON2 MRTFA MSL2 MYH3 NEO1 NLRP10 NOC3L NUP210 OSBPL3 PAMR1 PCDHGC4 PKD1L3 PLCL1 PLEKHA1 PPP1R3A PRICKLE1 PTPRJ RASAL2 RASEF RNF223 RP1L1 RPA1 SEC14L1 SENP7 SIGLEC10 SIPA1L3 SMC2 SORCS2 SPEM2 SPRING1 SRCIN1 STXBP2 TACC2 TBC1D7 TDRD10 TGFBR3 TLN2 TMEM62 TOPAZ1 TP63 TRIP11 U2AF2 USH2A VCAM1 WDR17 YEATS2 ZCCHC2 ZNF469 ZNF577
Column: HUMU-43-1545-s001.xlsx-Supplementary_table_1-Unnamed_1
Caption: phasing was performed, for a basic schematic of the methods see Supporting Information: Figure **S1**  Supplementary information  Click here for additional data file

Genes (11): AK4 CRACR2A CROCC GALNT12 PAMR1 PRAMEF11 SEC14L1 SETD2 SIGLEC10 TRIP11 USH2A
Column: HUMU-43-1545-s001.xlsx-Supplementary_table_3-Unnamed_1
Caption: phasing was performed, for a basic schematic of the methods see Supporting Information: Figure **S1**  Supplementary information  Click here for additional data file

Genes (74): ABCF3 AGMO AK4 AMPD2 ATP8A1 ATP8B4 BOD1L1 C9orf50 CAPN10 CDC42BPG CDC5L CDK5RAP2 CP CRACR2A CROCC DHX36 DNMT1 EMILIN1 ENDOU ERG EVC F13B FBXO11 GALNT12 GDAP1L1 GGT5 GPAT4 GRIP1 H1-3 HELZ HELZ2 HMGCR HOXA1 HR IL12RB2 IRAK2 ITGA3 ITSN2 LTBP1 MON2 MRTFA MYH3 NEO1 NOC3L PAMR1 PKD1L3 PLEKHA1 PPP1R3A PRICKLE1 PTPRJ RASAL2 RNF223 RP1L1 RPA1 SEC14L1 SENP7 SIGLEC10 SMC2 SORCS2 SPEM2 SPRING1 SRCIN1 STXBP2 TACC2 TBC1D7 TDRD10 TGFBR3 TOPAZ1 TP63 TRIP11 USH2A VCAM1 YEATS2 ZCCHC2
Column: HUMU-43-1545-s001.xlsx-Supplementary_table_4-Unnamed_1; HUMU-43-1545-s001.xlsx-Supplementary_table_5-Unnamed_1
Caption: phasing was performed, for a basic schematic of the methods see Supporting Information: Figure **S1**  Supplementary information  Click here for additional data file

Genes (75): ABCF3 AGMO AK4 AMPD2 ATP1A1 ATP8B4 BOD1L1 C9orf50 CAPN10 CDC42BPG CDC5L CDK5RAP2 CP CRACR2A CROCC DHX36 DNMT1 EMILIN1 ENDOU ERG EVC F13B FBXO11 GALNT12 GDAP1L1 GGT5 GPAT4 GRIP1 H1-3 HELZ HELZ2 HMGCR HOXA1 HR IL12RB2 IRAK2 ITGA3 ITSN2 LTBP1 MON2 MRTFA MYH3 NEO1 NOC3L NUP210 PAMR1 PKD1L3 PLEKHA1 PPP1R3A PRICKLE1 PTPRJ RASAL2 RNF223 RP1L1 RPA1 SEC14L1 SENP7 SIGLEC10 SMC2 SORCS2 SPEM2 SPRING1 SRCIN1 STXBP2 TACC2 TBC1D7 TDRD10 TGFBR3 TOPAZ1 TP63 TRIP11 USH2A VCAM1 YEATS2 ZCCHC2
Column: HUMU-43-1545-s001.xlsx-Supplementary_table_6-Unnamed_1; HUMU-43-1545-s001.xlsx-Supplementary_table_8-Unnamed_1; HUMU-43-1545-s001.xlsx-Supplementary_table_12-Unnamed_1; HUMU-43-1545-s001.xlsx-Supplementary_table_13-Supplementary_Table_13_Mutant_base_and_allele_frequencies_with_associated_pre_post_zygotic_classifications
Caption: phasing was performed, for a basic schematic of the methods see Supporting Information: Figure **S1**  Supplementary information  Click here for additional data file

Genes (7): ATP1A1 ATP8B4 CRACR2A DNMT1 GALNT12 SORCS2 TDRD10
Column: HUMU-43-1545-s001.xlsx-Supplementary_table_7-Unnamed_1
Caption: phasing was performed, for a basic schematic of the methods see Supporting Information: Figure **S1**  Supplementary information  Click here for additional data file

Genes (30): ABLIM1 APC2 ATP8B4 BASP1 BHMT CDCA8 CWC27 DNAJC2 FOXF2 HCRTR1 HNRNPL IARS1 KTI12 LAMC3 LEO1 MAP1A MCM6 MSL2 NLRP10 OSBPL3 PCDHGC4 PLCL1 RASEF SIPA1L3 TLN2 TMEM62 U2AF2 WDR17 ZNF469 ZNF577
Column: HUMU-43-1545-s001.xlsx-Supplementary_table_11-Unnamed_1
Caption: phasing was performed, for a basic schematic of the methods see Supporting Information: Figure **S1**  Supplementary information  Click here for additional data file

Genes (48): ABCF3 AK4 AMPD2 ATP1A1 ATP8B4 C9orf50 CDC42BPG CDC5L CDK5RAP2 CP DHX36 EMILIN1 ERG EVC F13B GDAP1L1 GRIP1 H1-3 HELZ2 HOXA1 HR IL12RB2 IRAK2 ITSN2 LTBP1 NEO1 NOC3L NUP210 PLEKHA1 PPP1R3A RASAL2 RNF223 RP1L1 RPA1 SEC14L1 SENP7 SIGLEC10 SMC2 SORCS2 SPRING1 SRCIN1 STXBP2 TACC2 TDRD10 TOPAZ1 USH2A YEATS2 ZCCHC2
Column: HUMU-43-1545-s001.xlsx-Supplementary_table_14-Supplementary_Table_14_DNMs_in_this_dataset_with_previous_causative_classifications_Oud_et_al_2022_see_manuscript_refence_list
Caption: phasing was performed, for a basic schematic of the methods see Supporting Information: Figure **S1**  Supplementary information  Click here for additional data file

Paper: PMC9826063
